Paper: PMC7873491
Source: Rummagene, which extracts columns of genes from supplementary tables. Genes are given as human symbols even where the study used another organism, and not in the table's order.

Column: iovs-62-2-11.nxml--Gene_ID
Caption: The 50 most abundant proteins found in the bAM were described in **Table 1**  The 50 Most Abundant Proteins Expressed in the Bovine Amniotic Membrane (n = 10)ACTG1GSNAHNAKACTN4ANXA1ANXA2BGNCLTCCOL1A1COL6A2COL6A1COL6A3DCNDSPEEF1A1EVPLFN1FLMAFLNBALDOAGAPDHHSPA8HSPA1BHSPG2H2AC6H2BC15H3-3AKRT19KRT8KRT7KRT15LTFLMNAOGNMYH9PPLPGK1PLECTGM2P4HBS100A11PKNSPTAN1TGFBITPI1TUBB4BVIMENO1YWHAQ
Genes (48): ACTG1 ACTN4 AHNAK ALDOA ANXA1 ANXA2 BGN CLTC COL1A1 COL6A1 COL6A2 COL6A3 DCN DSP EEF1A1 ENO1 EVPL FLNB FN1 GAPDH GSN H2AC6 H2BC15 H3-3A HSPA1B HSPA8 HSPG2 KRT15 KRT19 KRT7 KRT8 LMNA LTF MYH9 OGN P4HB PGK1 PKN1 PLEC PPL S100A11 SPTAN1 TGFBI TGM2 TPI1 TUBB4B VIM YWHAQ
